Source: Rummagene, which extracts columns of genes from supplementary tables. Genes are given as human symbols even where the study used another organism, and not in the table's order.

Genes (6): CDX2, MLH1, PMS2, MSH2, MSH6, KRT7
Column: HIS-75-394-s004.docx-0-Antigen
Caption: sections of CRC and GBC with standard chromogenic horseradish peroxidase‐diaminobenzidine (HRP‐DAB) detection method (Table **S1**)  Table S1. Details of antibodies used for immunohistochemistry  Click here for additional data file

Genes (27): NTN4, TCF7L2, SMAD4, APC, FBXW7, CTNNB1, CDKN2A, PIK3CA, POLE, RNF43, BRAF, ARID1A, GNAS, B2M, ERBB3, MSH3, MSH6, KIT, SOX9, TRIM23, KRAS, CDH1, TP53, PCBP1, ELF3, MLH1, NRAS
Column: HIS-75-394-s006.docx-0-Gene
Caption: Molecular Inversion Probe (smMIP) target enrichment technology18 was used. Two custom gene panels (Table **S2**)  Table S3. Variants identified with targeted Next‐Generation Sequencing  Click here for additional data file

Genes (58): ACVR1B, RNF43, PCBP1, CDC27, TP53, ERBB2, B2M, JAK2, ACVR2A, EPCAM, SIRT4, SMAD4, CXCR4, IDH1, EGFR, SOX9, AKT1, AXIN2, H3-3A, HRAS, RHOA, TERT, GNAQ, ARID1A, TRIM23, NRAS, KRAS, MLH1, IDH2, TGFBR2, SF3B1, TCF7L2, POLE, GNA11, NTN4, CDH1, ERBB3, MSH6, EZH2, POLD1, CASP8, PDGFRA, BRAF, MPL, PTEN, MYD88, GOT1, SMAD2, H3-3B, MSH3, FBXW7, PIK3CA, ELF3, CTNNB1, GNAS, MSH2, KIT, APC
Column: HIS-75-394-s005.docx-0-Gene
Caption: Table S2. Composition of the targeted Next‐Generation Sequencing panels. CDS, coding sequence  Click here for additional data file

Paper: PMC6794645
